Gene lists read by software from the paper's tables and supplementary files (Rummagene). Names were converted to human gene symbols, whatever the organism studied; row order is not kept.

Genes (2104): AAK1, AARS1, AARS2, AASS, ABAT, ABCA1, ABCB10, ABCB7, ABCC1, ABCC4, ABCD1, ABCD3, ABCE1, ABCF2, ABHD10, ABHD11, ABHD12, ABHD16A, ABLIM3, ABR, ACAA1, ACAA2, ACAD11, ACAD8, ACAD9, ACADM, ACADS, ACADSB, ACADVL, ACAT1, ACBD5, ACLY, ACO1, ACO2, ACOT13, ACOT2, ACOT7, ACOT8, ACOT9, ACOX1, ACOX2, ACOX3, ACSF2, ACSL3, ACSL4, ACSS3, ACTC1, ACTN4, ACTR1A, ACTR1B, ACTR3, ACVR1, ADA, ADAM10, ADAM17, ADAM9, ADD3, ADGRA2, ADH5, ADPGK, ADSS2, AFAP1, AFDN, AFG3L2, AGA, AGAP2, AGK, AGPAT1, AGPAT3, AGPAT5, AGPS, AHCY, AHCYL1, AHNAK, AHSA1, AIDA, AIFM1, AIMP1, AK1, AK2, AK3, AKAP12, AKR1A1, AKR1C2, AKT1, ALCAM, ALDH18A1, ALDH1B1, ALDH1L1, ALDH1L2, ALDH2, ALDH4A1, ALDH6A1, ALDH7A1, ALDH9A1, ALDOA, ALG1, ALG2, ALG5, ALPL, AMOTL1, AMPD2, ANKFY1, ANKRD13A, ANO10, ANO6, ANPEP, ANTXR1, ANTXR2, ANXA1, ANXA11, ANXA2, ANXA4, ANXA5, ANXA6, ANXA7, AP1B1, AP1M1, AP2A1, AP2A2, AP2B1, AP2S1, AP3B1, APEH, APH1A, APLP2, APMAP, APOE, APOL2, APOO, APPL2, APRT, ARCN1, ARF1, ARF5, ARFRP1, ARHGAP1, ARHGAP12, ARHGAP17, ARHGDIA, ARHGEF2, ARHGEF7, ARL1, ARL15, ARL2, ARL6IP5, ARL8B, ARMC10, ARMCX1, ARMCX2, ARMCX3, ARPC1A, ARPC2, ARPC5L, ARSA, ARVCF, ASAH1, ASL, ASMTL, ASNS, ASPH, ATAD1, ATAD3A, ATIC, ATL1, ATOX1, ATP11C, ATP12A, ATP13A1, ATP13A3, ATP1A1, ATP1B1, ATP1B3, ATP2A2, ATP2B1, ATP2B4, ATP5F1A, ATP5F1B, ATP5F1C, ATP5F1D, ATP5F1E, ATP5IF1, ATP5ME, ATP5MG, ATP5MK, ATP5PB, ATP5PD, ATP5PF, ATP5PO, ATP6V0A1, ATP6V1A, ATP6V1B2, ATP6V1D, ATP6V1G1, ATPAF1, ATPAF2, ATRAID, AURKAIP1, AXL, B2M, B3GALT6, B3GAT3, B4GALT1, BAG2, BAG3, BAK1, BASP1, BAX, BCAM, BCAT1, BCAT2, BCKDHA, BCKDHB, BCKDK, BCL2L12, BCL2L13, BCS1L, BDKRB2, BIN1, BLVRA, BLVRB, BMPR2, BNIP3, BNIP3L, BPHL, BPNT2, BRK1, BROX, BSG, BST1, BTN2A1, BZW1, C1QBP, C1R, C1orf21, C2CD2, C8orf82, CAB39, CACNA2D1, CADM1, CALHM5, CALR, CALU, CAMK2D, CAND1, CANT1, CANX, CAP1, CAP2, CAPG, CAPN1, CAPN2, CAPN5, CAPNS1, CAPRIN1, CAPZB, CARD19, CARHSP1, CARS1, CARS2, CASK, CAST, CAT, CAV1, CAVIN2, CAVIN3, CBR4, CCDC127, CCDC47, CCDC50, CCDC51, CCDC90B, CCT2, CCT3, CCT4, CCT5, CCT6A, CCT7, CCT8, CCZ1, CD151, CD276, CD46, CD47, CD55, CD59, CD81, CD9, CD99, CDC37, CDC42, CDC42BPA, CDC42BPB, CDC42EP3, CDC42EP4, CDC50A, CDH11, CDH13, CDH2, CDH6, CDK5RAP3, CDV3, CEMIP, CEP170, CERCAM, CERS2, CES2, CFL2, CHCHD3, CHCHD4, CHCHD6, CHID1, CHMP2B, CHMP3, CHP1, CHPF2, CHRM2, CISD1, CISD2, CKAP5, CKB, CLCN7, CLDN11, CLDND1, CLIC1, CLIC4, CLIP1, CLMP, CLN5, CLPB, CLPP, CLPTM1, CLPTM1L, CLPX, CLTA, CLTB, CLTC, CMPK1, CMTM6, CNDP2, CNIH4, CNN1, CNN2, CNN3, CNPY2, CNPY4, CNTNAP1, COA3, COA4, COA6, COA7, COASY, COL12A1, COL14A1, COL18A1, COL3A1, COL5A2, COL6A1, COL6A2, COL6A3, COL8A1, COLGALT1, COMT, COPA, COPB1, COPG1, COPS2, COPS4, COPS6, COPZ1, COQ3, COQ8B, COQ9, CORO1B, CORO7, COTL1, COX14, COX15, COX20, COX4I1, COX5A, COX5B, COX6B1, COX6C, COX7A1, COX7A2, COX7A2L, COX7C, COXFA4, CPM, CPNE1, CPNE3, CPOX, CPQ, CPS1, CPT1A, CPT2, CRAT, CRELD1, CRELD2, CRIP2, CRK, CRKL, CROCC, CROT, CRTAP, CRYZ, CS, CSDE1, CSE1L, CSNK1G1, CSNK1G2, CSNK2A1, CSPG4, CSRP1, CSRP2, CST3, CTBS, CTDSP1, CTDSPL, CTHRC1, CTNNA1, CTNNB1, CTNND1, CTSA, CTSB, CTSC, CTSD, CTSK, CTSZ, CTTN, CUL3, CUL5, CUTA, CUX1, CYB561D2, CYB5A, CYB5R1, CYB5R3, CYC1, CYCS, CYFIP1, CYP20A1, CYP51A1, CYRIB, D2HGDH, DAB2, DAD1, DAG1, DAP3, DAPK3, DARS2, DBI, DBT, DCD, DCTN1, DCTN4, DCXR, DDAH2, DDB1, DDOST, DDR2, DDRGK1, DDX1, DDX6, DECR1, DECR2, DEGS1, DENR, DGUOK, DHCR24, DHCR7, DHRS4, DHRS7, DHRS7B, DHX30, DIABLO, DIPK1A, DLAT, DLD, DLG1, DLST, DNAJA1, DNAJA2, DNAJA3, DNAJB1, DNAJB11, DNAJB12, DNAJB2, DNAJC10, DNAJC11, DNAJC16, DNAJC19, DNAJC3, DNAJC30, DNAJC5, DNASE1L1, DNASE2, DOCK10, DOCK7, DPAGT1, DPM1, DPM3, DPP3, DPP4, DPP7, DPYSL2, DPYSL3, DSC1, DSE, DSG2, DST, DTYMK, DUT, DYNC1LI1, DYNC1LI2, DYNLRB1, EARS2, ECH1, ECHS1, ECI1, ECI2, ECM1, ECSIT, EDC4, EDEM3, EEA1, EEF1A1, EEF1G, EEF2, EFHD2, EFR3A, EGFR, EHD1, EHD2, EHD4, EHHADH, EI24, EIF1, EIF1AX, EIF2AK2, EIF2S1, EIF2S2, EIF2S3, EIF3A, EIF3B, EIF3C, EIF3E, EIF3F, EIF3I, EIF3K, EIF3L, EIF3M, EIF4A1, EIF4B, EIF4E, EIF4G2, EIF4H, EIF5, EIF5A, EIF5B, EIF6, ELAC2, ELOB, EMC1, EMC10, EMC2, EMC3, EMC6, EMC7, EMC8, EMILIN1, EMP3, ENDOD1, ENDOG, ENG, ENO1, ENPP1, EOGT, EPB41L1, EPB41L5, EPG5, EPHA2, EPHB2, EPHB4, EPN1, EPRS1, EPS15L1, ERAP1, ERBB2, ERBIN, ERC1, ERLEC1, ERLIN1, ERMP1, ERO1A, ERP44, ESD, ESYT1, ESYT2, ETF1, ETFA, ETFB, ETFDH, ETHE1, EXOC1, EXOC2, EXOC3, EXOC4, EXOC5, EXOC6B, EXOC7, EXOG, EXT2, EZR, F2R, F3, FABP5, FADS2, FAH, FAHD1, FAM114A1, FAM162A, FAM234A, FAM3C, FAP, FARP1, FARP2, FARSA, FARSB, FAS, FASN, FASTKD2, FASTKD4, FASTKD5, FAT1, FBLIM1, FBLN1, FBN1, FBN2, FDPS, FDX1, FDXR, FECH, FERMT2, FGFR1, FH, FHL2, FHL3, FILIP1L, FKBP10, FKBP11, FKBP15, FKBP1A, FKBP4, FKBP7, FKBP9, FLAD1, FLNA, FLNB, FLNC, FLOT1, FLOT2, FMN2, FNDC3A, FNDC3B, FNTA, FRMD6, FRMD8, FSCN1, FSTL1, FTL, FUBP1, FUCA2, FUNDC2, FUT8, FXN, FXR1, FYCO1, FZD2, G3BP1, G3BP2, G6PD, GAA, GADD45GIP1, GALC, GALE, GALNS, GALNT1, GALNT2, GALNT5, GALNT6, GALNT7, GANAB, GART, GAS6, GATB, GATC, GATD3, GBA1, GBE1, GBF1, GBP1, GCAT, GCDH, GCLM, GCN1, GCSH, GDAP1, GDE1, GDI1, GDI2, GET3, GFER, GFPT1, GGCX, GGH, GJA1, GK, GLB1, GLCE, GLG1, GLIPR2, GLO1, GLRX, GLRX3, GLRX5, GLS, GLT8D1, GLUD1, GM2A, GMFB, GNA11, GNA13, GNAI1, GNAI2, GNAI3, GNAQ, GNAS, GNB1, GNB2, GNB4, GNG12, GNG2, GNG5, GNPAT, GNS, GOLGA2, GOLGA5, GOLGA7, GOLM1, GOSR1, GOT1, GOT2, GPAA1, GPD2, GPI, GPNMB, GPR176, GPS1, GPT2, GPX1, GPX7, GPX8, GREM1, GRHPR, GRK5, GRN, GRPEL1, GRPEL2, GRSF1, GSN, GSPT1, GSR, GSS, GSTM3, GSTP1, GTPBP10, GTPBP6, GUF1, GUK1, GYG1, GYPC, H1-5, H6PD, HACD2, HACD3, HACL1, HADH, HADHA, HADHB, HARS1, HARS2, HAX1, HCCS, HDHD3, HEBP1, HEG1, HERC4, HEXA, HEXB, HGS, HGSNAT, HIBADH, HIBCH, HINT1, HINT2, HK1, HLA-B, HLA-C, HLA-G, HMGA2, HMOX1, HMOX2, HNRNPA1, HNRNPA2B1, HNRNPA3, HNRNPM, HOOK3, HP1BP3, HPCAL1, HRAS, HS2ST1, HSCB, HSD17B10, HSD17B12, HSD17B2, HSD17B4, HSDL1, HSDL2, HSP90AA1, HSP90AB1, HSP90B1, HSPA13, HSPA2, HSPA4, HSPA5, HSPA6, HSPA9, HSPB1, HSPB6, HSPD1, HSPE1, HSPH1, HTATIP2, HTRA2, HYCC1, HYOU1, IARS2, IBA57, ICAM1, ICAM5, IDE, IDH1, IDH2, IDH3A, IDH3B, IDH3G, IDI1, IGF1R, IGF2BP3, IGF2R, IL6ST, ILK, IMMT, INF2, INPP5A, IPO5, IPO7, IPO9, ISCA2, ISCU, ISG15, ISOC2, IST1, ITGA1, ITGA11, ITGA2, ITGA3, ITGA5, ITGA6, ITGA8, ITGAV, ITGB1, ITGB3, ITGB5, ITGB6, ITM2B, ITPA, ITSN2, IVD, JAK1, JAM3, JUP, KANK2, KARS1, KATNAL2, KCNMA1, KCTD10, KCTD12, KDELR1, KDSR, KGD4, KIAA2013, KIDINS220, KIRREL1, KLC1, KPNA3, KPNA4, KPNB1, KRT1, KRT9, KTN1, KXD1, KYAT1, KYAT3, L2HGDH, LACTB, LACTB2, LAMA4, LAMB1, LAMB2, LAMC1, LAMTOR5, LARS1, LARS2, LASP1, LAYN, LDHA, LDHB, LDLR, LEMD2, LETM1, LGALS3, LGALS8, LIMA1, LIMD1, LIMS1, LIMS2, LIN7A, LIN7C, LIPA, LLGL1, LMAN1, LMAN2L, LMF2, LMO7, LMOD1, LONP1, LONP2, LOXL2, LPAR1, LPCAT1, LPP, LRPAP1, LRPPRC, LRRC47, LRRC57, LRRC59, LRRC8A, LRRC8C, LRRFIP1, LRRFIP2, LSAMP, LSG1, LSS, LTA4H, LTBR, LUC7L2, LYPLA2, LYRM1, LYRM7, LYRM9, M6PR, MACROD1, MACROH2A1, MAGED2, MAGT1, MAN1A1, MAN1A2, MAN1B1, MAN1C1, MAN2A2, MAN2B1, MAN2B2, MANBAL, MANF, MAP1LC3B, MAP2K1, MAP2K2, MAP4, MAP4K4, MAPK1, MAPK3, MARCKSL1, MARK3, MAT2A, MBOAT7, MCAM, MCCC1, MCCC2, MCEE, MCOLN1, MCU, MDH1, MDH2, ME2, MEAK7, MECR, MESD, MEST, MFF, MFN1, MFN2, MFSD11, MGARP, MGAT2, MGAT4B, MGLL, MGME1, MGRN1, MGST1, MGST3, MIA2, MIA3, MICA, MICOS13, MICU1, MICU2, MICU3, MIMS1, MIMS2, MINPP1, MIPEP, MIX23, MLEC, MLYCD, MMAA, MME, MMUT, MOB1A, MOGS, MON1B, MOV10, MPC2, MPDZ, MPP1, MPP2, MPRIP, MPST, MPZL1, MRAS, MRGPRF, MRM3, MRPL1, MRPL10, MRPL11, MRPL12, MRPL13, MRPL15, MRPL16, MRPL17, MRPL18, MRPL19, MRPL2, MRPL20, MRPL21, MRPL22, MRPL23, MRPL24, MRPL27, MRPL28, MRPL3, MRPL30, MRPL32, MRPL34, MRPL37, MRPL38, MRPL39, MRPL4, MRPL40, MRPL41, MRPL42, MRPL43, MRPL44, MRPL45, MRPL46, MRPL47, MRPL48, MRPL49, MRPL50, MRPL51, MRPL52, MRPL53, MRPL55, MRPL57, MRPL58, MRPL9, MRPS10, MRPS11, MRPS12, MRPS14, MRPS15, MRPS16, MRPS17, MRPS18A, MRPS18B, MRPS2, MRPS21, MRPS22, MRPS23, MRPS24, MRPS25, MRPS26, MRPS27, MRPS28, MRPS30, MRPS31, MRPS33, MRPS34, MRPS35, MRPS5, MRPS6, MRPS7, MRPS9, MRRF, MSN, MSRB2, MT-CO2, MT-CYB, MT-ND3, MTAP, MTCH1, MTCH2, MTFR1L, MTG1, MTHFD1, MTHFD1L, MTHFD2, MTIF2, MTIF3, MTPN, MTRES1, MTX1, MTX3, MVP, MXRA8, MYG1, MYH14, MYL6, MYLK, MYO10, MYO18A, MYO1B, MYO1E, MYO6, MYO9B, MYOF, NAA15, NAALADL2, NACA, NADK2, NAGA, NAGK, NAP1L1, NAPA, NARS1, NARS2, NAT14, NAXD, NCEH1, NCK1, NCLN, NCSTN, NDFIP1, NDUFA10, NDUFA11, NDUFA12, NDUFA13, NDUFA2, NDUFA3, NDUFA5, NDUFA6, NDUFA7, NDUFA8, NDUFA9, NDUFAB1, NDUFAF1, NDUFAF2, NDUFAF3, NDUFAF4, NDUFAF7, NDUFB1, NDUFB10, NDUFB11, NDUFB3, NDUFB4, NDUFB5, NDUFB6, NDUFB7, NDUFB8, NDUFB9, NDUFC1, NDUFC2-KCTD14, NDUFS1, NDUFS2, NDUFS3, NDUFS4, NDUFS5, NDUFS6, NDUFS8, NDUFV1, NDUFV2, NECAP2, NECTIN3, NEDD8, NENF, NEO1, NES, NF2, NFS1, NFU1, NHERF1, NHERF2, NIBAN1, NIBAN2, NINJ1, NIPSNAP1, NIPSNAP2, NIPSNAP3A, NLN, NME1, NME3, NME4, NNMT, NNT, NPLOC4, NPM1, NPR2, NPTN, NRAS, NRBP1, NRDC, NSDHL, NSF, NSFL1C, NSUN4, NT5C, NT5C2, NT5C3A, NT5DC2, NT5DC3, NT5E, NUBPL, NUCB2, NUDC, NUDT19, NUDT2, NUDT9, NUMB, NUMBL, NUTF2, NXN, OAT, OCIAD1, ODR4, OGDH, OLA1, OPA1, OPTN, OSBP, OSBPL3, OSBPL5, OSBPL8, OSGEPL1, OSMR, OSTC, OSTF1, OTUB1, OXA1L, OXCT1, OXSM, P3H1, P3H2, P3H3, P3H4, P4HA2, P4HB, PABPC1, PAFAH1B1, PAFAH1B3, PAFAH2, PAG1, PAICS, PAK2, PALLD, PALM, PALS1, PANX1, PAOX, PAPSS2, PARD3, PARL, PARP14, PARP4, PARVA, PCBD1, PCBP1, PCCA, PCCB, PCDH18, PCDH7, PCK2, PCLO, PCYOX1L, PDAP1, PDCD10, PDCD1LG2, PDCD5, PDCD6IP, PDE12, PDE5A, PDF, PDGFRA, PDGFRB, PDHA1, PDHB, PDHX, PDIA3, PDIA4, PDIA5, PDIA6, PDK1, PDLIM1, PDLIM2, PDLIM4, PDLIM5, PDLIM7, PDP1, PDPR, PDXK, PEA15, PEBP1, PEPD, PET100, PEX11B, PEX13, PEX14, PEX16, PEX3, PFDN2, PFDN5, PFKL, PFKP, PFN1, PGAM1, PGAM5, PGD, PGK1, PGLS, PGM1, PGM3, PGRMC1, PGRMC2, PHACTR2, PHB1, PHB2, PHGDH, PHLDA2, PHLDA3, PHPT1, PHYH, PI4K2A, PI4KA, PICALM, PIGG, PIGS, PIGT, PIGU, PIN1, PIP4K2A, PIP4K2B, PIP5K1A, PISD, PITPNB, PITRM1, PKD2, PLA2G15, PLAUR, PLBD2, PLCB1, PLCB3, PLCB4, PLCD1, PLD1, PLD3, PLEKHA5, PLEKHA6, PLEKHO2, PLGRKT, PLIN3, PLOD1, PLOD2, PLOD3, PLP2, PLPP1, PLPP3, PLS3, PLSCR1, PLSCR3, PLXDC2, PLXNA3, PLXNB1, PLXNB2, PLXNC1, PLXND1, PMPCA, PMPCB, PNKD, PNPLA6, PNPLA8, PNPT1, POFUT1, POFUT2, POGLUT1, POGLUT3, POLDIP2, POMGNT1, PON2, POR, PPA1, PPA2, PPFIA1, PPFIBP1, PPIA, PPIB, PPIF, PPP1CA, PPP1CB, PPP1R7, PPP1R9B, PPP2CA, PPP2CB, PPP2R1A, PPP3CB, PPP3R1, PPP5C, PPT1, PRCP, PRDX1, PRDX2, PRDX3, PRDX4, PRDX5, PRDX6, PREB, PREP, PRKAA1, PRKACA, PRKAR1A, PRKAR2A, PRKAR2B, PRKCA, PRKCSH, PRKDC, PRMT1, PRNP, PRORP, PRR36, PSAP, PSAT1, PSD3, PSEN1, PSMA1, PSMA2, PSMA3, PSMA4, PSMA5, PSMA7, PSMB1, PSMB2, PSMB4, PSMB7, PSMC1, PSMC2, PSMC3, PSMC4, PSMC5, PSMC6, PSMD1, PSMD12, PSMD14, PSMD2, PSMD3, PSMD5, PSMD6, PSMD7, PSMD8, PSME1, PSME2, PSTPIP2, PTCD3, PTDSS1, PTDSS2, PTGES2, PTGES3, PTGR1, PTGR3, PTGS1, PTK7, PTMA, PTMS, PTP4A2, PTPA, PTPN23, PTPRA, PTPRG, PTPRK, PTPRM, PTRH1, PTRH2, PXDN, PXMP2, PXMP4, PXN, PYCR1, PYCR2, PYGB, PYURF, QDPR, QPRT, QSOX1, RAB11FIP1, RAB12, RAB14, RAB21, RAB22A, RAB24, RAB31, RAB35, RAB3A, RAB3B, RAB3GAP1, RAB5B, RAB8A, RAB8B, RAB9A, RABEP1, RAC1, RACK1, RAD23B, RAI14, RALA, RALB, RAN, RANBP1, RANBP6, RANGAP1, RAP1A, RAP1B, RAP1GDS1, RAP2A, RAP2B, RAPH1, RARS1, RARS2, RASA3, RCN1, RCN2, RCN3, RDH11, RDH13, RDH14, RDX, RECK, RELL1, RER1, RETSAT, REXO2, RFT1, RFTN1, RGS19, RGS20, RHBDF1, RHEB, RHOA, RHOB, RHOBTB3, RHOC, RHOQ, RHOT1, RHOT2, RIDA, RIN1, RMC1, RMDN1, RMDN2, RNASET2, RNF170, RNH1, RNPEP, RO60, ROBO1, ROCK1, ROCK2, ROR2, RP2, RPGRIP1, RPL10A, RPL11, RPL12, RPL14, RPL15, RPL18, RPL18A, RPL19, RPL22, RPL23, RPL27, RPL27A, RPL28, RPL30, RPL31, RPL32, RPL34, RPL35A, RPL36, RPL36A, RPL37A, RPL38, RPL5, RPL6, RPL7, RPL7A, RPL8, RPLP0, RPLP1, RPLP2, RPN1, RPN2, RPS10, RPS11, RPS14, RPS15, RPS16, RPS18, RPS19, RPS2, RPS23, RPS24, RPS25, RPS26, RPS27, RPS28, RPS3A, RPS4X, RPS6, RPS9, RPSA, RRAS, RRAS2, RSPRY1, RSU1, RTCB, RTN1, RTN4IP1, RTRAF, RUVBL2, S100A10, S100A11, S100A13, S100A16, S100A6, SACM1L, SAMM50, SAR1A, SARS2, SBDS, SCAMP1, SCAMP2, SCAMP3, SCAMP4, SCCPDH, SCD, SCD5, SCFD1, SCO1, SCO2, SCP2, SCPEP1, SCRN1, SDC2, SDC3, SDC4, SDF2L1, SDF4, SDHA, SDHB, SEC11A, SEC13, SEC23A, SEC24D, SEC31A, SEC61A1, SEC61B, SEC62, SEC63, SEL1L, SELENBP1, SELENOM, SELENON, SERINC3, SERPINB1, SERPINE2, SERPINH1, SFN, SFXN1, SFXN3, SGCB, SGCD, SGCE, SGPL1, SGSH, SH2D4A, SH3BGRL3, SH3BP4, SH3GL1, SHC1, SHISA4, SHMT2, SHOC2, SIAE, SIL1, SIRPA, SIRT3, SLC12A2, SLC12A4, SLC12A6, SLC12A7, SLC14A1, SLC16A1, SLC16A2, SLC16A3, SLC16A7, SLC1A4, SLC1A5, SLC20A1, SLC25A1, SLC25A11, SLC25A12, SLC25A13, SLC25A20, SLC25A22, SLC25A24, SLC25A29, SLC25A3, SLC25A4, SLC25A46, SLC25A5, SLC25A51, SLC25A6, SLC26A11, SLC27A4, SLC2A3, SLC30A1, SLC30A5, SLC30A9, SLC31A1, SLC38A1, SLC39A1, SLC39A10, SLC39A13, SLC39A14, SLC39A6, SLC3A2, SLC44A1, SLC4A4, SLC4A7, SLC6A6, SLC75A1, SLC7A1, SLC7A11, SLC7A2, SLC8A1, SLC9A1, SLC9A7, SLIRP, SLK, SMIM15, SMIM7, SMPD1, SMPDL3A, SMS, SMURF2, SNAP23, SNAP25, SNAP29, SNTB1, SNTB2, SNU13, SNX1, SNX3, SNX9, SOAT1, SOD2, SORBS3, SPATA20, SPCS2, SPCS3, SPECC1, SPECC1L, SPG7, SPRYD4, SQOR, SQSTM1, SRI, SRM, SRP14, SRP54, SRPRA, SRPRB, SSBP1, SSR3, SSR4, ST13, ST3GAL1, STAM, STAM2, STEAP3, STIM1, STIP1, STK10, STK24, STMN1, STMN2, STOM, STOML2, STRAP, STT3B, STUB1, STX12, STX18, STX1B, STX2, STX3, STX4, STX5, STX8, STXBP1, STXBP3, SUCLA2, SUCLG1, SUCLG2, SUGCT, SUGT1, SUMF2, SUPV3L1, SURF1, SVIL, SWAP70, SYNCRIP, SYNJ2BP, SYPL1, SYTL2, SYVN1, TACO1, TAGLN, TAGLN2, TALDO1, TAP1, TAPBP, TARS1, TARS2, TAX1BP1, TAX1BP3, TBC1D10B, TBCA, TBCB, TBL2, TBXAS1, TCP1, TECR, TEK, TFAM, TFB1M, TFB2M, TFG, TGFB1I1, THBS1, THOP1, THY1, TIMCC, TIMM10, TIMM10B, TIMM13, TIMM21, TIMM44, TIMM50, TIMM8A, TIMM8B, TIMM9, TIMP2, TJP1, TJP2, TK2, TKT, TLN2, TM9SF1, TM9SF2, TM9SF3, TM9SF4, TMBIM1, TMED10, TMED9, TMEM109, TMEM11, TMEM119, TMEM135, TMEM165, TMEM176B, TMEM205, TMEM214, TMEM237, TMEM41A, TMEM43, TMEM47, TMEM63A, TMEM65, TMEM87A, TMEM9, TMEM97, TMEM9B, TMF1, TMLHE, TMOD1, TMOD3, TMSB10, TMT1A, TMTC3, TMX2, TMX3, TNC, TNFRSF10B, TNFRSF12A, TNFSF4, TNPO1, TNS1, TNS3, TOLLIP, TOM1, TOM1L2, TOMM22, TOMM40, TOMM5, TOMM70, TOP1, TOR1A, TOR1AIP2, TOR1B, TOR4A, TP53I3, TPBG, TPD52L2, TPI1, TPM4, TPT1, TRAM1, TRAM2, TRAP1, TRAPPC3, TRIAP1, TRIM21, TRIM25, TRIO, TRIP10, TRMT10C, TRNT1, TRPA1, TRPM4, TSFM, TSG101, TSN, TSPAN10, TSPAN4, TSPAN9, TSPO, TST, TTC1, TTC19, TTC7B, TUBA1C, TUBB, TUBB2A, TUBB3, TUBB4B, TUBB6, TUFM, TWF1, TWSG1, TXN, TXN2, TXNDC12, TXNDC17, TXNDC5, TXNIP, TXNL1, TXNRD1, UACA, UBA1, UBA6, UBAP2L, UBE2D3, UBE2F, UBE2K, UBE2L3, UBE2M, UBE2N, UBTD1, UCHL1, UCHL3, UFL1, UFM1, UFSP2, UGDH, UGGT1, UGGT2, UGP2, UNC45A, UQCC1, UQCC2, UQCR10, UQCRB, UQCRC1, UQCRC2, UQCRFS1, UQCRH, UQCRQ, USO1, USP11, USP46, USP5, UTRN, UXS1, VAMP2, VAMP3, VAMP5, VASN, VASP, VAT1, VAT1L, VBP1, VCAM1, VCL, VCP, VDAC1, VDAC2, VIM, VKORC1, VPS13C, VPS16, VPS26A, VPS29, VPS35, VPS39, VPS45, VPS4B, VTI1B, VWA5A, VWA8, WASF2, WASHC4, WDFY1, WDR1, WDR48, WDR87, WFS1, WLS, XPNPEP1, XPNPEP3, XPO1, XPR1, XRCC5, XRCC6, YAP1, YARS1, YARS2, YIF1B, YIPF3, YIPF4, YKT6, YME1L1, YWHAB, YWHAE, YWHAG, YWHAH, YWHAQ, YWHAZ, ZC3HAV1, ZDHHC2, ZDHHC20, ZDHHC5, ZFPL1, ZMPSTE24, ZYX
Column: 158704_2_supp_519401_q9fz6v.xlsx-Jean_Beltran_et_al_2016-Gene_Name
Caption: Table S1

Genes (578): AARS1, AARS2, ABCD1, ABCD3, ABHD10, ACAA2, ACAD9, ACADM, ACAT1, ACO1, ACO2, ACOT9, ACSF2, ACSL3, ADAM17, ADH5, ADSS2, AFG3L2, AGK, AGPS, AHCY, AIFM1, AK1, AK2, AK3, AKR1A1, ALDH1B1, ALG5, ANO6, ANXA1, ANXA4, ANXA5, APEH, APRT, ARHGDIA, ARSA, ASAH1, ASPH, ATAD3A, ATIC, ATP1A1, ATP1B1, ATP2A2, ATP2B1, ATP2B4, ATP5F1A, ATP5F1B, ATP5MK, ATP5PB, ATP5PO, B2M, B3GAT3, BCAM, BCAT2, BCKDHA, BCS1L, BPNT2, BTN2A1, C1QBP, C8orf82, CADM1, CANT1, CANX, CAPN1, CAT, CCDC127, CCDC90B, CD151, CDC37, CHCHD3, CHCHD6, CISD1, CKB, CLPB, CLPP, CLPTM1L, CLPX, CMPK1, CNDP2, CNPY2, COA3, COA6, COA7, COLGALT1, COQ9, CORO7, COX4I1, COX5A, COX5B, COX6B1, COX7A2L, CPM, CPOX, CPS1, CPT2, CRYZ, CS, CSPG4, CTSA, CTSB, CTSC, CTSD, CTSZ, CYC1, CYP20A1, DAP3, DARS2, DBT, DCXR, DDOST, DECR1, DHCR7, DIABLO, DLAT, DLD, DLST, DNAJB12, DNAJC11, DNAJC19, DNAJC3, DNASE2, DPM1, DPP3, DPP7, DSG2, EARS2, ECHS1, ECI1, ECSIT, EFR3A, EGFR, EMC1, EMC2, EMC3, ENO1, EPHA2, EPHB4, ERBB2, ERBIN, ERLEC1, ERMP1, ESD, ETFA, ETFB, ETFDH, ETHE1, FAH, FAM234A, FARP1, FAS, FASTKD2, FASTKD4, FASTKD5, FDX1, FDXR, FECH, FH, FXN, GAA, GADD45GIP1, GALE, GALNS, GALNT1, GALNT2, GALNT7, GATB, GATC, GATD3, GBA1, GBE1, GCDH, GCSH, GDAP1, GDI1, GGCX, GGH, GLB1, GLG1, GLO1, GLRX3, GLUD1, GNA11, GNA13, GNAI1, GNAI3, GNB1, GNB2, GNB4, GNG12, GNS, GOLM1, GOSR1, GOT1, GOT2, GPAA1, GPD2, GPT2, GPX8, GRPEL1, GRPEL2, GRSF1, GSPT1, GSS, GTPBP10, HACD3, HACL1, HADH, HADHA, HADHB, HARS2, HAX1, HCCS, HEXB, HIBADH, HIBCH, HINT2, HMOX1, HS2ST1, HSCB, HSD17B10, HSD17B4, HSDL1, HSPA4, HSPA9, HSPD1, HSPE1, HSPH1, HTRA2, HYOU1, IARS2, IDH1, IDH2, IDH3A, IDH3B, IGF1R, INPP5A, ITGA1, ITGA2, ITGA3, ITGA5, ITGAV, ITGB5, IVD, JAK1, JUP, KGD4, KTN1, L2HGDH, LACTB, LETM1, LONP1, LRPPRC, LRRC8A, LSS, LTA4H, MACROD1, MAN1A2, MAN2B1, MAT2A, MCAM, MCCC2, MCU, MDH1, MDH2, ME2, MFN1, MFN2, MGME1, MGST3, MIA3, MICU1, MICU2, MINPP1, MIPEP, MMUT, MOGS, MPZL1, MRM3, MRPL1, MRPL11, MRPL12, MRPL13, MRPL15, MRPL16, MRPL17, MRPL18, MRPL19, MRPL2, MRPL21, MRPL22, MRPL24, MRPL3, MRPL37, MRPL38, MRPL39, MRPL44, MRPL45, MRPL46, MRPL48, MRPL49, MRPL50, MRPL53, MRPL58, MRPL9, MRPS11, MRPS15, MRPS18A, MRPS18B, MRPS2, MRPS22, MRPS23, MRPS25, MRPS26, MRPS27, MRPS28, MRPS30, MRPS31, MRPS34, MRPS35, MRPS5, MRPS7, MRPS9, MRRF, MTCH1, MTCH2, MTG1, MTHFD1L, MTHFD2, MTPN, MTX1, NADK2, NAGA, NAGK, NARS2, NDUFA10, NDUFA12, NDUFA13, NDUFA2, NDUFA5, NDUFA7, NDUFA9, NDUFAF2, NDUFAF3, NDUFAF7, NDUFB10, NDUFB4, NDUFB6, NDUFB7, NDUFB8, NDUFB9, NDUFS1, NDUFS2, NDUFS3, NDUFS4, NDUFS6, NDUFV1, NDUFV2, NF2, NFS1, NIPSNAP1, NIPSNAP2, NNT, NPTN, NRDC, NSDHL, NT5DC2, NUDC, OAT, OCIAD1, ODR4, OGDH, OLA1, OPA1, OTUB1, OXA1L, OXCT1, P4HB, PAFAH1B3, PCCB, PCK2, PDHA1, PDHB, PDHX, PDIA3, PDIA4, PDIA5, PDIA6, PDP1, PDPR, PDXK, PEA15, PEBP1, PEX14, PFN1, PGAM1, PGD, PGLS, PGM1, PGM3, PGRMC1, PHB1, PHB2, PHPT1, PIGS, PIGT, PITRM1, PLA2G15, PLBD2, PLD3, PLOD3, PLXNB2, PLXND1, PMPCA, PMPCB, PNPT1, POFUT1, POGLUT1, POGLUT3, POLDIP2, POR, PPA1, PPA2, PPIB, PPIF, PPP1R7, PPT1, PRCP, PRDX3, PRDX6, PREB, PREP, PRKCSH, PRORP, PSAT1, PSEN1, PTCD3, PTGR1, PTPA, PTPRK, PYCR1, PYCR2, RAB35, RALA, RALB, RAP1A, RAP1B, RARS2, RCN1, RDH11, RETSAT, RHOT1, RNASET2, RNH1, RNPEP, ROR2, RP2, RPN1, RRAS, RTN4IP1, SAMM50, SARS2, SCP2, SCPEP1, SDF2L1, SDHA, SDHB, SEC61B, SEC62, SEC63, SERPINB1, SERPINH1, SFXN1, SFXN3, SGPL1, SH3BP4, SHMT2, SIAE, SIL1, SLC12A7, SLC16A1, SLC1A4, SLC1A5, SLC25A1, SLC25A11, SLC25A12, SLC25A13, SLC25A22, SLC25A24, SLC25A3, SLC25A5, SLC27A4, SLC2A3, SLC30A1, SLC39A10, SLC4A7, SLC7A11, SLIRP, SMS, SNAP23, SNAP25, SOD2, SPCS2, SPRYD4, SQOR, SRM, SRPRA, SRPRB, SSBP1, SSR4, ST13, STIM1, STIP1, STOML2, STT3B, STX2, STX3, STX4, STXBP3, SUCLA2, SUCLG1, SUCLG2, SUMF2, SUPV3L1, SURF1, SYNJ2BP, SYVN1, TACO1, TALDO1, TARS2, TBCB, TBL2, TECR, TFAM, TFB1M, THOP1, TIMM10, TIMM13, TIMM21, TIMM44, TIMM8B, TIMM9, TM9SF1, TM9SF3, TM9SF4, TMEM165, TMX2, TMX3, TOMM22, TOMM40, TOMM70, TPI1, TRAP1, TRMT10C, TSFM, TST, TUFM, TXNDC12, TXNDC5, UBA1, UBA6, UBE2K, UCHL3, UFL1, UFSP2, UGGT1, UQCRB, UQCRC1, UQCRC2, UQCRFS1, UQCRH, UQCRQ, USP5, UXS1, VWA8, WFS1, XPNPEP1, YARS2, YME1L1
Column: 158704_2_supp_519401_q9fz6v.xlsx-Concensus_predictions-Gene_name
Caption: Table S1

Paper: PMC7338086
